Paper: PMC10829268
Gene lists read by software from the paper's tables and supplementary files (Rummagene). Names were converted to human gene symbols, whatever the organism studied; row order is not kept.

Column: 13321_2023_799_MOESM2_ESM.xlsx-Table_S1-Unnamed_1; 13321_2023_799_MOESM2_ESM.xlsx-Table_S2-Unnamed_1
Genes (239): RPS6KA6 PRKG1 IRAK4 MAPK9 PBK AURKB DCLK1 FLT3 CDK3 CDK4 MAP3K20 COQ8A RPS6KA1 EGFR SRPK3 RAF1 DAPK2 CLK2 ALK CLK3 RIPK2 DAPK3 BMX MAP2K7 RIOK1 MAP3K4 EIF2AK4 LIMK1 RPS6KA4 BMPR2 RPS6KA2 ITK EIF2AK3 MAP3K1 CDK2 DYRK1A ROCK1 GRK5 RIOK2 CHEK1 KIT LRRK2 MYLK CDK16 PAK4 MAP3K10 AXL FER MAP2K6 TXK PAK3 TAOK2 STK24 AKT3 STK35 RPS6KA5 STK17B STK25 PRKAA1 NLK MAP4K4 MYLK2 LYN MAP3K9 AKT2 ULK2 STK10 PAK1 FGFR2 ROCK2 PTK2 HIPK4 PLK1 DYRK1B MAP2K2 MAP3K11 HIPK3 MKNK2 ERN1 RIPK1 FGFR1 CSK BLK EIF2AK1 ATR BRAF GRK6 TESK1 PAK2 MAP2K4 MAP3K2 SRPK1 RET LCK MST1 MAP2K5 CSNK1G2 IGF1R MET IRAK1 ATM STK3 TBK1 DDR2 MAP3K3 MYT1 PKN1 TNK1 NEK6 CLK4 ACVR1 HIPK2 TIE1 GRK4 DAPK1 MERTK ACVR1B STK17A MARK1 MAP3K5 PRKDC MUSK FES EIF2AK2 PKN2 MAP4K5 CDK9 PTK6 PRKAA2 STK26 CDK7 GSK3A TNK2 MARK3 DYRK2 SLK MELK RIPK3 MST1R GRK1 NTRK2 NEK2 PKD1 ULK3 PDK2 LTK NTRK1 FGR SIK2 TYK2 PAK6 ULK1 TEC DCLK3 CLK1 CDK17 SIK3 ROS1 MAP2K1 TEK MAP4K1 LIMK2 SRC MTOR FLT1 TTK AAK1 CILK1 MAPKAPK2 TYRO3 PDK1 FRK JAK2 ARAF SGK1 GRK2 HCK PLK3 CDK8 GSK3B ABL1 BTK GAK NTRK3 PAK5 PIM3 FLT4 MKNK1 CSNK1A1 RIOK3 INSR MAPKAPK5 FYN CDK14 RPS6KA3 FGFR4 PIM2 MAP2K3 HIPK1 MARK4 TSSK1B AURKC LATS2 MYLK3 DYRK3 CSF1R KDR CDK5 AKT1 SRM CDK6 STK33 LATS1 BMPR1A MAPK10 ZAP70 PTK2B CHEK2 NEK9 BMP2K SYK PIM1 BMPR1B ABL2 IRAK3 NEK1 PLK4 MAPK8 MARK2 JAK1 CIT FGFR3 PLK2 DDR1 TNIK MAP3K8 MINK1 CDC7 ILK

Column: 13321_2023_799_MOESM2_ESM.xlsx-Table_S10-Unnamed_1
Genes (256): EPHA6 TXK CHEK1 MELK MET PIM3 CDK9 DCLK3 PKN2 SLK LYN FLT4 TYRO3 STK24 CSNK1G1 CDK8 MST1 EPHA2 EPHA7 CAMK2D NTRK1 MAP2K4 FLT1 FGFR4 EPHB2 PHKG2 ULK2 MYLK MUSK MAP3K3 CDK7 CDC42BPA DYRK1A MAPK9 MAPK10 DDR1 ROS1 CILK1 PAK3 BMP2K BMPR1B SRPK1 SRMS MAP4K1 TEK GAK MAP3K11 STK25 PTK2 AKT1 MINK1 LIMK2 FES MAP3K9 AURKA CHUK PRKG1 GRK1 EPHA1 FER AKT3 ERN1 SIK3 FGFR1 PAK6 ERBB3 IRAK4 LCK IGF1R AAK1 MARK3 PRKCE ACVR1 SGK1 TNK1 PLK2 EPHA5 RIOK1 HIPK1 PLK4 BTK MAP3K10 ZAP70 ROCK2 MARK4 ERBB2 PDGFRA MAP3K4 NTRK2 CSNK1G3 PRKCD CSNK1G2 PRKD3 MAPKAPK5 GRK2 LIMK1 CLK3 PRKCI CLK2 GSK3B MYLK2 PRKCH NTRK3 PTK6 MAPK1 FLT3 TESK1 AKT2 AURKB BRAF LATS1 CDK5 SYK MAP4K2 PAK4 CAMK1D CSK CLK4 MERTK DYRK1B MARK1 COQ8A STK17A NEK6 CLK1 TTK PAK2 RIOK3 NUAK1 DAPK2 CAMK2G STK10 DMPK HASPIN WEE1 MAPK8 FRK LRRK2 STK3 PHKG1 CSNK1D SRC DCLK1 DDR2 PLK1 CSNK2A2 CDK2 EPHA3 FGFR2 HIPK4 NLK CSNK2A1 FGR NEK9 EGFR TEC PRKCQ GRK4 RIOK2 MAP3K2 SIK2 CAMKK1 ACVR1B PAK1 BLK INSR MAP2K7 TNIK HIPK2 GRK7 CSNK1A1 TGFBR2 CAMK2A MKNK2 CDK3 MAP3K5 NEK1 PRKD1 PLK3 CDK17 ERBB4 EPHA4 MAP2K1 TBK1 ULK3 MST1R BMPR1A RPS6KB1 STK26 EPHA8 CSNK1E MAP2K5 MAP3K20 LATS2 PIM2 FGFR3 CDK14 TIE1 IRAK1 NEK2 DYRK2 CAMK1G BMPR2 MAPK3 MAP2K6 STK33 IKBKE RIPK1 CDK4 RET AURKC AXL EPHB3 ITK KDR IRAK3 MAP3K1 MAPK15 MAPK7 HCK MAPKAPK2 RIPK2 CAMK4 NUAK2 MKNK1 CAMKK2 CAMK1 DAPK1 MARK2 ALK PIM1 ULK1 ABL2 ROCK1 FYN MTOR CSF1R EPHB1 PKN1 EPHB4 RAF1 BMX SNRK KIT GSK3A IKBKB CHEK2 HIPK3 PTK2B STK17B CIT LTK PDGFRB TGFBR1 DAPK3 CDK16
